Paper: PMC13014968
Source: Rummagene, which extracts columns of genes from supplementary tables. Genes are given as human symbols even where the study used another organism, and not in the table's order.

Column: mmc8.xlsx-Table_S12-Supplementary_Table_12_DEGs_of_CD8T_LAMP1_Non-cirrHCC_CirrHCC
Genes (1641): A1BG, AAK1, ABCB1, ABCF1, ABHD3, ABRACL, ACAA1, ACAA2, ACIN1, ACTB, ACTG1, ACTN4, ADAR, ADD1, ADD3, ADGRE5, ADH5, ADSS2, AGO2, AGTRAP, AHI1, AIP, AKAP13, AKAP8L, AKIRIN2, AKNA, ALB, ALG13, ALKBH7, ALOX5AP, AMBP, ANAPC11, ANKRD11, ANKRD13D, ANKRD28, ANKRD37, ANKRD44, ANKRD49, ANP32A, ANXA11, ANXA2, ANXA2R, ANXA5, ANXA6, AOAH, AP2B1, AP3S1, APEX1, APMAP, APOA1, APOA2, APOC1, APOC2, APOC3, APOE, APOH, APOL6, AQP3, ARCN1, AREG, ARF1, ARF4, ARF5, ARF6, ARFGAP3, ARFGEF1, ARHGAP15, ARHGAP9, ARHGDIB, ARID1A, ARID4A, ARID4B, ARID5A, ARID5B, ARIH1, ARIH2, ARL4A, ARL5A, ARL6IP5, ARPC1B, ARPC3, ARPC4, ARPC5, ARPP19, ARRB2, ARRDC3, ASAH1, ASL, ATF3, ATF4, ATF7IP, ATF7IP2, ATG12, ATM, ATOX1, ATP11B, ATP1B3, ATP2B4, ATP5F1D, ATP5IF1, ATP5MC1, ATP5MC2, ATP5MC3, ATP5ME, ATP5PB, ATP5PD, ATP5PF, ATP5PO, ATP6V0C, ATP6V0D1, ATR, ATXN7L3B, AUP1, AUTS2, B3GNT7, B4GALT1, BACC1, BAG3, BATF, BAX, BAZ1A, BAZ1B, BBLN, BCAS2, BCL11B, BCL2, BCL2A1, BCL7B, BCL7C, BCLAF1, BEX4, BHLHE40, BIN1, BIRC2, BIRC3, BIRC6, BLOC1S1, BLVRB, BNIP2, BOD1L1, BORCS5, BPTF, BRAF, BRD10, BRD2, BRD7, BRI3, BTG1, BTG2, BTG3, BTN3A1, BTN3A2, BUD31, BZW1, C11orf58, C12orf57, C12orf75, C16orf54, C19orf53, C1D, C1QA, C1QB, C1QBP, C1orf52, C1orf56, C3, C6orf62, CACYBP, CALM2, CALR, CAND1, CAPG, CAPN2, CAPZA1, CARD16, CASP1, CASP3, CASP8, CBLB, CBX3, CCDC12, CCDC167, CCDC66, CCDC69, CCDC85B, CCDC88C, CCL3, CCL3L1, CCL4, CCL4L2, CCM2, CCND2, CCNH, CCNL1, CCNT1, CCPG1, CCS, CCSER2, CCT8, CD160, CD164, CD2, CD247, CD27, CD38, CD3D, CD3E, CD3G, CD40LG, CD44, CD48, CD52, CD55, CD58, CD6, CD69, CD7, CD74, CD83, CD84, CD8A, CD8B, CD96, CD99, CDC42, CDC42EP3, CDC42SE1, CDC42SE2, CDC5L, CDK11A, CDK13, CDK2AP2, CDKN1B, CDKN2D, CDV3, CEBPD, CEBPZ, CELF1, CELF2, CEMIP2, CENPC, CFAP97, CFLAR, CGAS, CGGBP1, CHCHD1, CHCHD10, CHD1, CHD2, CHD3, CHD4, CHD6, CHD8, CHIC2, CHMP1B, CHMP2B, CHMP4A, CHORDC1, CHST12, CIB1, CISD3, CITED2, CKLF, CKS2, CLDND1, CLEC2B, CLIC3, CLINT1, CLTB, CLTC, CMC1, CMPK1, CNN2, CNOT1, CNOT2, CNOT4, CNOT6L, CNOT7, CNPY2, CNPY3, COA4, COMMD3, COMMD8, COPA, COPB1, COPB2, COPE, COPS2, CORO1B, CORO7, COTL1, COX14, COX17, COX19, COX4I1, COX6A1, COX6B1, COX6C, COX7A2L, COX8A, COXFA4, CPNE1, CPNE3, CRCP, CREB1, CREBBP, CREBRF, CREM, CRTAM, CRYBG1, CSDE1, CSNK1D, CSNK1G2, CSNK2A1, CSRNP1, CST7, CTDNEP1, CTNNB1, CTSA, CTSB, CTSS, CTSW, CTSZ, CUL3, CWC25, CXCR3, CXCR4, CXCR6, CYBC1, CYC1, CYCS, CYLD, CYRIB, CYSTM1, CYTH1, CYTIP, DARS1, DBF4, DCAF5, DCK, DCTN6, DCXR, DDRGK1, DDT, DDX17, DDX18, DDX21, DDX24, DDX27, DDX39B, DDX3X, DDX3Y, DDX5, DDX6, DECR1, DEDD2, DEF6, DEGS1, DENND2D, DENND4A, DGCR6L, DGKD, DGKZ, DHRS3, DHX36, DHX9, DNAJA2, DNAJA4, DNAJB1, DNAJB4, DNAJB6, DNAJB9, DNAJC21, DNAJC3, DNM1L, DNM2, DNMT1, DNTTIP2, DOCK10, DOCK2, DOK2, DPY30, DRAP1, DSTN, DUS1L, DUSP1, DUSP10, DUSP2, DUSP5, DYNC1I2, DYNLL1, DYNLT1, DYRK1A, EBP, ECHS1, EDF1, EEF1B2, EEF1D, EEF1G, EFHD2, EHD1, EIF1, EIF1AY, EIF2A, EIF2AK2, EIF2S1, EIF3B, EIF3E, EIF3F, EIF3H, EIF3J, EIF3K, EIF3M, EIF4A1, EIF4A2, EIF4A3, EIF4E, EIF4G1, EIF4G2, EIF4H, EIF5A, EIF6, ELF1, ELF2, ELL2, ELOVL5, EMD, EML4, EMP3, ENO1, EOMES, EPB41, EPC1, EPS15, ERBIN, ERCC5, ERGIC1, ERH, ERLEC1, ERO1B, ERP29, ERP44, ESYT2, ETF1, ETFA, ETNK1, ETS1, EVI2A, EVI2B, EWSR1, EXOSC1, EXOSC6, EZR, FABP5, FAM107B, FAM133B, FAM162A, FAM174C, FAM177A1, FAM3C, FAM50A, FAM89B, FASLG, FAU, FBL, FBXO34, FBXO7, FCER1G, FCMR, FDPS, FDX1, FGA, FGB, FGD3, FGG, FGR, FIP1L1, FKBP4, FKBP5, FLOT1, FMNL1, FNBP1, FNTA, FOS, FOSL2, FOXN3, FOXO3, FOXP1, FRYL, FTH1, FUBP1, FUS, FXR1, FYN, FYTTD1, G3BP1, G3BP2, GABARAPL1, GADD45A, GADD45B, GALNT11, GAPDH, GATA3, GATAD2A, GBP1, GBP2, GBP5, GCC2, GCH1, GCHFR, GFUS, GGA1, GIMAP1, GIMAP2, GIMAP4, GIMAP7, GLIPR1, GLIPR2, GLRX, GLUD1, GLUL, GNA13, GNG10, GNG2, GNL3, GNPTAB, GOLGA4, GOLGA7, GOLGA8B, GOLGB1, GPATCH8, GPBP1, GPCPD1, GPR171, GPR18, GPR183, GPR65, GPRIN3, GPS2, GRAMD1A, GRAP2, GSDMD, GSPT1, GSTK1, GSTO1, GSTP1, GTF2B, GYG1, GYPC, GZMB, GZMH, H1-2, H2AX, H3-3B, H4C3, HADHB, HAGH, HAT1, HBP1, HDGF, HEBP2, HECA, HECTD1, HELB, HELZ, HERC1, HERPUD2, HEXA, HIF1A, HIGD2A, HINT1, HIPK1, HLA-A, HLA-B, HLA-DQB1, HLA-DRA, HLA-DRB1, HLA-DRB5, HLA-F, HM13, HMGB2, HMGN2, HMGN3, HNRNPA0, HNRNPA3, HNRNPC, HNRNPDL, HNRNPH1, HNRNPH2, HNRNPK, HNRNPL, HNRNPM, HNRNPU, HNRNPUL1, HP1BP3, HSBP1, HSD17B10, HSP90AA1, HSP90AB1, HSP90B1, HSPA1A, HSPA1B, HSPA5, HSPA6, HSPA9, HSPB1, HSPD1, HSPH1, HUWE1, ICAM1, ICAM2, ICAM3, IDH2, IDS, IER2, IER5, IFI16, IFI27L2, IFI35, IFI6, IFITM1, IFITM2, IFITM3, IFNAR2, IFNG, IFNGR1, IFRD1, IGFBP7, IKZF1, IKZF3, IL27RA, IL2RB, IL2RG, IL32, ILF2, INPP4B, INPP5D, INSIG1, IPCEF1, IQGAP1, IRAG2, IRF1, IRF2, IRF2BP2, IRF7, IRF8, IRF9, ISCA1, ISG15, ISG20, ISG20L2, IST1, ISY1, ITCH, ITGA4, ITGAL, ITGB1, ITGB1BP1, ITGB7, ITK, ITM2A, ITM2C, ITPA, ITPR1, IVNS1ABP, JAK1, JARID2, JMJD1C, JMJD6, JMY, JOSD1, JPT1, JUN, JUNB, JUND, KANSL1, KAT6A, KAT6B, KDELR2, KDM2A, KDM5A, KDM5B, KDM6B, KGD4, KLF13, KLF6, KLHL24, KLRC1, KLRC3, KLRD1, KLRF1, KLRG1, KLRK1, KMT2A, KMT2C, KMT2E, KPNA4, KRT10, KRTCAP2, KTN1, LAMP1, LAMTOR2, LAMTOR4, LAP3, LAPTM4A, LAPTM5, LASP1, LAT, LAT2, LBH, LBR, LCP1, LDHA, LDHB, LEPROTL1, LGALS1, LGALS3, LIME1, LIMS1, LITAF, LMNA, LMNB1, LNPEP, LPIN1, LPP, LPXN, LRRFIP1, LSM10, LSM14A, LSM2, LSM7, LSP1, LTB, LUC7L, LUZP1, LY6E, LY9, LYSMD2, LYST, LYZ, MACF1, MAFF, MAGED2, MAGOH, MALT1, MAP1LC3B, MAP2K2, MAP2K3, MAP3K8, MAP7D1, MAPK1, MAPK1IP1L, MAPKAPK2, MAPRE2, MARCKSL1, MAT2A, MAT2B, MATK, MBD2, MBD5, MBNL1, MBP, MCL1, MCTP2, MCTS1, MDFIC, MDM4, ME2, MECP2, MED13, MED28, MED4, METAP2, METRNL, METTL9, MFF, MGAT4A, MGST3, MIA2, MICOS10, MICOS13, MIDN, MIEN1, MIF, MKRN1, MLF2, MLLT6, MMADHC, MOB1A, MOB3A, MOB4, MORF4L1, MPC2, MRPL10, MRPL14, MRPL18, MRPL34, MRPL41, MRPL51, MRPS12, MRPS24, MRPS31, MRPS34, MSN, MT-ATP6, MT-ATP8, MT-CO1, MT-CO2, MT-CO3, MT-CYB, MT-ND3, MT-ND4, MT-ND4L, MT-ND5, MT-ND6, MT2A, MTDH, MTF2, MTIF3, MX1, MXD1, MYADM, MYBL1, MYL12A, MYL12B, MZT2A, MZT2B, N4BP1, N4BP2L1, NAA10, NAA38, NAA50, NABP1, NACA, NAMPT, NAP1L4, NAPA, NARS1, NASP, NCAM1, NCBP3, NCF1, NCK1, NCK2, NCOA1, NCOA3, NCR3, NDUFA13, NDUFA2, NDUFA3, NDUFA6, NDUFA7, NDUFAB1, NDUFAF8, NDUFB10, NDUFB11, NDUFB3, NDUFB5, NDUFB6, NDUFB7, NDUFB8, NDUFB9, NDUFC2, NDUFS3, NDUFS6, NDUFS7, NEDD8, NEDD9, NEU1, NFAT5, NFATC2, NFE2L2, NFKB1, NFKB2, NFKBIA, NFKBIB, NFKBID, NFKBIZ, NGLY1, NHERF1, NINJ1, NIPBL, NKG7, NKTR, NME2, NME3, NMT1, NOP10, NOP53, NPC2, NR3C1, NR4A1, NR4A2, NR4A3, NRBF2, NRBP1, NSA2, NUB1, NUCB1, NUCB2, NUCLEOLIN, NUDC, NUDT16L1, NUDT5, NUFIP2, NUP50, NUP98, NXT1, OCIAD2, ODF2L, OFD1, OGFR, OGT, ORM1, ORMDL2, OTULIN, OXNAD1, P2RY10, P4HB, PABPC1, PACS1, PAFAH1B1, PAG1, PAIP2, PAK2, PAPOLA, PARK7, PARP8, PBDC1, PBRM1, PCBP1, PCBP2, PCGF5, PCM1, PCNX4, PDCD4, PDCD5, PDCD7, PDE4A, PDE4B, PDE4D, PDE7A, PDHA1, PDIA3, PDS5A, PDXK, PEBP1, PER1, PET100, PFDN1, PFDN5, PFN1, PGAM1, PGRMC2, PHF1, PHF11, PHF14, PHF20, PHF20L1, PHF3, PHKB, PHLDA1, PHPT1, PHYKPL, PIK3IP1, PIK3R1, PILRB, PIM1, PIM2, PIM3, PIN1, PIP4K2A, PITHD1, PITPNC1, PJA2, PKM, PLAC8, PLCG2, PLEK, PLEKHA2, PLEKHB2, PLEKHO1, PLIN2, PLK3, PLP2, PMPCB, PMVK, PNKP, PNPLA8, PNRC1, PNRC2, POLD4, POLE3, POLR1D, POLR1F, POLR1H, POLR2A, POLR2B, POLR2E, POLR2I, POLR2J, POLR2J3, POLR2K, POLR2L, POLR3GL, PPA1, PPIA, PPIG, PPM1B, PPM1K, PPP1CB, PPP1R10, PPP1R11, PPP1R14B, PPP1R15A, PPP1R15B, PPP1R35, PPP2CA, PPP2R1A, PPP2R2A, PPP2R3C, PPP2R5C, PPP2R5E, PPP3CA, PPP4R2, PPP4R3A, PPP4R3B, PPP6R1, PPP6R3, PRDM1, PRDM2, PRDX1, PRDX2, PRELID1, PRF1, PRKACB, PRKAR1A, PRKAR2A, PRKCH, PRKDC, PRKX, PRMT9, PRNP, PRP4K, PRPF40A, PRPF6, PRPF8, PRR7, PRRC2C, PSAP, PSIP1, PSMA1, PSMA4, PSMB3, PSMB4, PSMB7, PSMB8, PSMB9, PSMC4, PSMD11, PSMD14, PSMD2, PSMD4, PSMD6, PSMD9, PSME4, PTGDR, PTGER4, PTK2B, PTMA, PTMS, PTP4A2, PTPN12, PTPN2, PTPN22, PTPN6, PTPRA, PTPRE, PUM1, PURA, PYCARD, RAB11A, RAB11FIP1, RAB14, RAB18, RAB1A, RAB21, RAB2A, RAB5A, RAB7A, RAB8B, RAB9A, RABAC1, RABGAP1L, RACK1, RAD21, RALGAPA1, RALGDS, RALY, RANBP2, RAP1B, RAP1GDS1, RAPGEF6, RASA2, RASAL3, RASGEF1B, RASGRP1, RASSF5, RB1CC1, RBBP4, RBBP6, RBL2, RBM17, RBM22, RBM23, RBM3, RBM38, RBM39, RBM4, RBM5, RBM6, RBM8A, RBMX, RBP4, RBPJ, RC3H1, RCN2, REEP5, REL, RELB, RER1, RERE, RGCC, RGL4, RGS1, RGS10, RGS2, RHEB, RHOB, RHOC, RHOF, RHOG, RHOH, RILPL2, RIN3, RNASEH2B, RNF10, RNF114, RNF115, RNF125, RNF145, RNF166, RNF168, RNF187, RNF19A, RNF213, RNF216, RNMT, RNPEPL1, RNPS1, RO60, RORA, RPA2, RPA3, RPL10, RPL10A, RPL11, RPL12, RPL13, RPL13A, RPL14, RPL15, RPL17, RPL18, RPL18A, RPL19, RPL21, RPL22, RPL22L1, RPL23, RPL23A, RPL24, RPL26, RPL27, RPL27A, RPL29, RPL3, RPL30, RPL31, RPL32, RPL34, RPL35, RPL36A, RPL36AL, RPL37, RPL37A, RPL38, RPL4, RPL6, RPL7, RPL7A, RPL7L1, RPL8, RPL9, RPLP0, RPLP1, RPLP2, RPS10, RPS11, RPS12, RPS13, RPS14, RPS15, RPS15A, RPS16, RPS17, RPS18, RPS19, RPS19BP1, RPS2, RPS20, RPS21, RPS23, RPS24, RPS25, RPS27, RPS27A, RPS27L, RPS29, RPS3, RPS3A, RPS4X, RPS5, RPS6, RPS6KA5, RPS7, RPS8, RPS9, RPSA, RSBN1L, RSL1D1, RUNX1, RUNX3, S100A10, S100A11, S100A4, S100A6, S1PR4, SACM1L, SAFB, SAFB2, SAMD3, SAMD9, SAMD9L, SAMSN1, SAP30BP, SAR1A, SAR1B, SARAF, SARNP, SASH3, SAT1, SATB1, SC5D, SCAF11, SCML4, SCP2, SDCBP, SDF2L1, SDHAF2, SEC11A, SEC14L1, SEC22B, SEC31A, SEC61B, SEC62, SELENOH, SELENOK, SELENOS, SELENOW, SENP6, SEPTIN2, SEPTIN7, SERBP1, SERINC1, SERINC3, SERP1, SERPINA1, SERPINB6, SERPINH1, SERTAD1, SESN1, SETD2, SETD5, SETX, SF1, SF3A1, SF3A2, SF3B1, SF3B2, SF3B5, SF3B6, SFPQ, SFSWAP, SFT2D1, SH2D1A, SH2D2A, SH3BGRL3, SH3BP1, SH3GLB1, SHFL, SHOC2, SIAH2, SIK3, SIPA1, SIRAL2, SIRT2, SIRT7, SIT1, SKAP1, SKAP2, SKIL, SKP1, SLA, SLA2, SLAMF7, SLC15A4, SLC16A3, SLC20A1, SLC25A3, SLC25A36, SLC25A39, SLC25A6, SLC2A3, SLC2A4RG, SLC35E1, SLC38A1, SLC4A7, SLC5A3, SLC75A1, SLC7A5, SLFN12L, SLFN13, SLIRP, SLTM, SLU7, SMAD2, SMAD7, SMAP2, SMARCA2, SMARCA5, SMARCC1, SMARCC2, SMCHD1, SMDT1, SMG1, SMIM19, SMU1, SNRK, SNRNP27, SNRPA1, SNRPD2, SNRPF, SNRPG, SNW1, SNX2, SOCS1, SOCS3, SOD1, SOD2, SON, SORL1, SP100, SP140, SPCS3, SPPL2A, SPRY1, SPTBN1, SPTY2D1, SQSTM1, SRGN, SRP19, SRP54, SRP9, SRPRA, SRRM2, SRSF10, SRSF4, SRSF5, SRSF6, SS18L2, SSH2, SSNA1, SSR2, SSR4, ST8SIA4, STAG2, STARD3NL, STARD7, STAT4, STAU1, STING1, STK10, STK17A, STK17B, STK4, STX11, STX8, SUCLG1, SUMO1, SUMO3, SUPT16H, SUPT5H, SUPT6H, SURF4, SVIP, SYAP1, SYNE2, SYNRG, SYTL2, SYTL3, SZRD1, TAF10, TAF7, TAF9, TAGAP, TAGLN2, TAMALIN, TAPBP, TARDBP, TAX1BP1, TBC1D10C, TBCA, TBCB, TBCC, TC2N, TCF25, TCF7, TCIRG1, TCP1, TDG, TECR, TENT4B, TENT5C, TES, TESC, TEX264, TF, TFAM, TGFB1, TGFBR2, TGS1, THEMIS, THRAP3, TIAL1, TIGIT, TIMM8B, TIMP1, TINF2, TIPARP, TIPRL, TKT, TLE1, TLK1, TLN1, TM2D3, TM9SF3, TMED10, TMED5, TMEM126B, TMEM160, TMEM170A, TMEM179B, TMEM259, TMEM35B, TMEM71, TMEM87A, TMF1, TMIGD2, TMSB10, TMSB4X, TMX4, TNF, TNFAIP3, TNFRSF14, TNFRSF18, TNFRSF1B, TNFRSF4, TNFSF14, TNIK, TNRC6A, TNRC6B, TNRC6C, TOMM20, TOMM6, TOMM7, TOP1, TOP2B, TOR1AIP2, TOX, TPP2, TPT1, TRA2A, TRAF1, TRAF3IP3, TRAM1, TRAPPC10, TRAPPC5, TRIM22, TRIM28, TRIM33, TRIM44, TRIP12, TSC22D3, TSEN54, TSG101, TSPO, TSPYL2, TTR, TUBA1A, TUBA4A, TUBB, TUBB4B, TUG1, TUT4, TUT7, TWF2, TXK, TXN, TXNIP, TYMP, TYROBP, UBA2, UBA52, UBAC2, UBC, UBE2A, UBE2B, UBE2D2, UBE2D3, UBE2E3, UBE2L6, UBE2R2, UBE2S, UBR2, UBR5, UBTF, UCP2, UFC1, UFM1, UPF2, UPP1, UQCRB, UQCRC2, UQCRFS1, URI1, USP1, USP14, USP15, USP16, USP36, USP47, USP9Y, UTRN, UXT, VAMP2, VAPA, VBP1, VDAC3, VMP1, VPS13C, VPS26A, VPS29, VPS36, VPS37B, VPS4B, VTN, WAS, WBP11, WDR26, WDR33, WIPF1, WSB1, WTAP, XAF1, XBP1, XCL1, XCL2, XIAP, XRCC5, XRCC6, XRN1, XRN2, YAF2, YARS1, YBX1, YES1, YIPF5, YME1L1, YPEL3, YPEL5, YTHDC1, YTHDF2, YWHAE, YWHAH, YWHAQ, YWHAZ, ZBTB1, ZBTB16, ZBTB43, ZC3H12A, ZC3H15, ZC3H18, ZC3H7A, ZCRB1, ZEB2, ZFAND2A, ZFAND2B, ZFAND5, ZFP36, ZFP36L1, ZFP36L2, ZFP91, ZNF148, ZNF207, ZNF24, ZNF267, ZNF331, ZNF430, ZNF451, ZNF506, ZNF638, ZNF644, ZNF655, ZNF721, ZNF91, ZNHIT1, ZNHIT3, ZNRD2, ZRANB2, ZYX

Column: mmc8.xlsx-Table_S14-Unnamed_2
Genes (358): A2M, ABCA1, ACKR2, ACKR3, AIFM1, ANXA1, ARID5A, GPR33, GPS2, GRAMD4, GRB2, HAVCR2, HCFC2, HCK, HEXIM1, HHLA2, HLA-A, HLA-DPB1, HLA-DQB1, HLA-DRB1, HLA-DRB3, HMGB1, HMSD, HRAS, HSP90AA1, HSPA1A, HSPA1B, HSPA8, HSPD1, ICOSLG, IFI16, IFI35, IFIH1, IKBKB, IKBKG, IL1B, INAVA, INPP5D, IPO5, IRAK1, IRAK2, IRAK3, IRAK4, IRF1, IRF3, IRF4, IRF7, IRGM, ITCH, ITGAM, ITK, KCNJ8, KCNN4, KHDRBS1, KIR2DS2, KLHL6, KLRC1, KLRC2, KLRC3, KLRC4, KLRC4-KLRK1, KLRD1, KLRK1, KRT1, LACC1, LAPTM5, LAT, LAT2, LAX1, LBP, LCK, LCP2, LGALS3, LGALS9, LGR4, LILRA2, LILRA4, LILRB4, LIME1, LIMK1, LIPA, LPXN, LRCH4, LRRC14, LRRC19, LSM14A, LTF, LY96, LYN, LYPLAL1, MALT1, MAP2K6, MAP3K7, MAPK1, MAPK8, MAPKAPK2, MAPKAPK3, MARK4, MASP1, MASP2, MATR3, MAVS, MBL2, MEF2C, MEFV, MFHAS1, MICB, MNDA, MOG, MS4A1, MYD88, MYO1G, NAGK, NAGLU, NAIP, NCKAP1L, NCR3, NCR3LG1, NECTIN2, NEK7, NFAM1, NFATC2, NFKB1, NFKBIA, NFKBID, NFKBIL1, NFKBIZ, NINJ1, NLRC3, NLRC4, NLRP1, NLRP10, NLRP2B, NLRP3, NLRP6, NLRX1, NMI, NOD1, NOD2, NONO, NOP53, NPLOC4, NR1D1, NR1H3, NR1H4, NR4A3, OAS1, OAS3, OASL, OTUD4, OTULIN, PAK1, PAK2, PAK3, PARP1, PAWR, PCBP2, PDE4B, PDE4D, PDPK1, PELI1, PHB1, PHB2, PHPT1, PIK3AP1, PIK3CA, PIK3CD, PIK3R1, PJA2, PLA2G6, PLCG1, PLCG2, PLCL2, PLD2, PLEKHA1, PLPP4, PLSCR1, PPP2CA, PPP6C, PPT1, PQBP1, PRAM1, PRKCB, PRKCD, PRKCE, PRKCH, PRKD1, PRKD2, PRKDC, PRNP, PSEN1, PSPC1, PTK2, PTPN2, PTPN22, PTPN6, PTPRC, PTPRJ, PTPRS, PUM1, PUM2, PVRIG, PYCARD, PYDC1, PYDC2, PYDC5, PYHIN1, RAB11FIP2, RAB29, RAB7B, RABGEF1, RBCK1, RBM14, RC3H1, RC3H2, REG3G, RELA, RFTN1, RGCC, RIGI, RIOK3, RIPK2, RNF115, RNF125, RNF135, RNF144A, RNF170, RNF31, RNF34, RPS3, RPS6KA3, RSAD2, RTN4, S100A14, S100A8, S100A9, SARM1, SCARA3, SCIMP, SEC14L1, SERPING1, SFPQ, SH2B2, SH2D1A, SHB, SIN3A, SIRT2, SKAP1, SLA2, SLC15A2, SLC15A3, SLC15A4, SLC19A1, SLC39A10, SLC39A6, SLC46A2, SMAD2, SMPDL3B, SOS1, SPG21, SPPL3, SQSTM1, SRC, STAP1, STING1, STK11, STMP1, STOML2, SUSD4, SVEP1, SYK, TAB1, TARBP2, TASL, TAX1BP1, TBK1, TEC, TESPA1, THEMIS, THEMIS2, THY1, TICAM1, TICAM2, TIFA, TIFAB, TIRAP, TKFC, TLR1, TLR10, TLR2, TLR3, TLR4, TLR5, TLR6, TLR7, TLR8, TLR9, TMEM126A, TMIGD2, TNF, TNFAIP3, TNFRSF21, TNIP1, TNIP2, TNIP3, TOMM70, TRAF3, TRAF3IP3, TRAF6, TRAT1, TREM2, TREML4, TREX1, TRIL, TRIM11, TRIM15, TRIM25, TRIM3, TRIM31, TRIM32, TRIM5, TSPAN6, TXK, TYRO3, TYROBP, UBASH3A, UBE2N, UBQLN1, UBR2, UFD1, UNC93B1, USP15, USP17L2, USP50, VAV1, VAV2, VAV3, VSIG4, VTCN1, WDFY1, WNK1, XIAP, XRCC5, XRCC6, YES1, YWHAE, ZAP70, ZBP1, ZC3H12A, ZCCHC3, ZDHHC12, ZDHHC18, ZDHHC3, ZDHHC5, ZDHHC9, ZNFX1, ZNRF1, ZNRF4
